Paper: PMC12472672
Source: Rummagene, which extracts columns of genes from supplementary tables. Genes are given as human symbols even where the study used another organism, and not in the table's order.

Column: molecules-30-03727.nxml-Table_2-Primer_Name
Genes (9): SLC27A4, ACAA2, ACADVL, CD36, CPT1A, FABP1, APOC3, PPARA, APOA4
